Paper: PMC8504654
Source: Rummagene, which extracts columns of genes from supplementary tables. Genes are given as human symbols even where the study used another organism, and not in the table's order.

Column: lctt-12-115.nxml--Off_Target_Resistance_Mechanisms
Caption: in NF1 and PTEN, and oncogenic fusions involving ALK, RET, BRAF, RAF1, and FGFR3 (**Table 3**)  Mechanisms of ResistanceBRAF mutationsBRAF fusionsMEKMAP2K1NRASALKRETFGFR3RAF1
Genes (7): NRAS, MAP2K1, FGFR3, MAP2K7, ALK, RAF1, RET
